Paper: PMC11579336
Gene lists read by software from the paper's tables and supplementary files (Rummagene). Names were converted to human gene symbols, whatever the organism studied; row order is not kept.

Column: 41467_2024_54187_MOESM4_ESM.xlsx-TableS2-Unnamed_1
Genes (33): ACTA2, AQP4, CD14, COL10A1, COL20A1, CX3CR1, DES, DRGX, FOXJ1, HBA1, HMGA2, IHH, LEPR, LYZ, MAP2, MS4A1, NBL1, NKG7, NTRK3, OLIG1, PAX3, PAX7, PECAM1, RUNX3, SCX, SHH, SOX2, SOX9, TBXT, THBS2, TNMD, UCMA, WNT1

Column: 41467_2024_54187_MOESM4_ESM.xlsx-TableS3-stationary_lineages
Genes (17): HOXA10, HOXA11, HOXA4, HOXA7, HOXA9, HOXB2, HOXB4, HOXB5, HOXB7, HOXB8, HOXC10, HOXC4, HOXC6, HOXC8, HOXC9, HOXD10, HOXD11

Column: 41467_2024_54187_MOESM4_ESM.xlsx-TableS4-Unnamed_2
Genes (27): HOXA10, HOXA11, HOXA3, HOXA4, HOXA5, HOXA6, HOXA7, HOXA9, HOXB2, HOXB3, HOXB4, HOXB5, HOXB6, HOXB7, HOXB8, HOXC10, HOXC11, HOXC12, HOXC4, HOXC5, HOXC6, HOXC8, HOXC9, HOXD10, HOXD11, HOXD3, HOXD9

Column: 41467_2024_54187_MOESM4_ESM.xlsx-TableS5-Fetal_adrenal_medulla
Genes (22): HOXA10, HOXA11, HOXA3, HOXA4, HOXA5, HOXA7, HOXA9, HOXB2, HOXB3, HOXB4, HOXB5, HOXB6, HOXB7, HOXB8, HOXB9, HOXC10, HOXC11, HOXC5, HOXC6, HOXC8, HOXC9, HOXD11

Column: 41467_2024_54187_MOESM4_ESM.xlsx-TableS6-Resting_Chondrocytes
Genes (37): CCN1, CCN3, CHST9, COL1A1, CREB5, DLK1, EGFL6, EPHA3, ERG, FABP5, GPC3, HES1, HHIP, HOXA10, HOXC4, HOXC8, HOXC9, KLF2, LAMA4, LGI1, MAL2, NEGR1, NNMT, PCSK2, PEG10, PENK, PHLDA1, PRG4, RASD1, SMOC2, SULT1E1, SVIP, TAGLN, THY1, TMSB4X, TNMD, TNNT3

Column: 41467_2024_54187_MOESM4_ESM.xlsx-TableS7-Unnamed_1
Genes (121): AQP4, ARHGAP36, ARX, ASCL1, ASIC3, AUTS2, BARHL1, BARHL2, BCL11A, BHLHE22, CD14, CHRNA4, COL20A1, CX3CR1, DBX2, DRGX, EBF3, EN1, ESRRG, ETV1, EVX1, FOXA2, FOXJ1, GABRA2, GBX2, GRIA2, GRIN1, HOPX, HOXA10, HOXA11, HOXA4, HOXA7, HOXA9, HOXB2, HOXB3, HOXB4, HOXB5, HOXB6, HOXB7, HOXB8, HOXB9, HOXC10, HOXC4, HOXC6, HOXC8, HOXC9, HOXD1, HOXD10, HOXD11, HOXD9, HTR3A, IRX3, ITPR2, KCNJ10, KCNN3, LBX1, LHX1, LHX3, LHX9, LMX1B, LPL, MAB21L1, MAFA, MBP, MNX1, MSX1, MSX2, MYOD1, NEUROD2, NEUROD4, NKX2-2, NKX2-8, NKX6-1, NKX6-2, NTRK1, NTRK2, NTRK3, OLIG2, OLIG3, OTP, PAX2, PAX3, PAX6, PAX7, PAX8, PECAM1, POU4F3, PRDM12, RET, RUNX1, RUNX1T1, RUNX3, SALL3, SCN10A, SCN11A, SCN9A, SHH, SLC10A4, SLC18A3, SLIT2, SOX1, SOX10, SOX11, SOX14, SOX2, SOX3, SOX4, SOX9, SRGAP2, TBXT, TFAP2B, TLX3, TNMD, TRPV1, TSHZ3, VSX2, WNT1, WNT3, WNT3A, ZIC1, ZIC4
